Paper: PMC5517040 (part 21 of 40)
Gene lists read by software from the paper's tables and supplementary files (Rummagene). Names were converted to human gene symbols, whatever the organism studied; row order is not kept.

Column: pcbi.1005633.s011.xlsx-Table_S9-Unnamed_154
Caption: STAD in TCGA (Table 1), and 20 sDNBs were identified from these 20 samples (**S9 Table**)  The genes of sDNB of every sample in stage IIIB for STAD.(XLSX)  Click here for additional data file
Genes (10): NPSR1, ANKRD2, STK32C, MINAR1, TNNI3, FMO1, SFRP4, CBX2, ST7, ELOVL3

Column: pcbi.1005633.s011.xlsx-Table_S9-Unnamed_155
Caption: STAD in TCGA (Table 1), and 20 sDNBs were identified from these 20 samples (**S9 Table**)  The genes of sDNB of every sample in stage IIIB for STAD.(XLSX)  Click here for additional data file
Genes (7): ATP11A, PXYLP1, SNX10, SPOCK3, APLN, TCF23, ITGBL1

Column: pcbi.1005633.s011.xlsx-Table_S9-Unnamed_156
Caption: STAD in TCGA (Table 1), and 20 sDNBs were identified from these 20 samples (**S9 Table**)  The genes of sDNB of every sample in stage IIIB for STAD.(XLSX)  Click here for additional data file
Genes (10): CLDN6, DCP1B, IL37, MELTF, APLN, LRRN4, EFCAB3, IBSP, H1-6, PABPC1L

Column: pcbi.1005633.s011.xlsx-Table_S9-Unnamed_157
Caption: STAD in TCGA (Table 1), and 20 sDNBs were identified from these 20 samples (**S9 Table**)  The genes of sDNB of every sample in stage IIIB for STAD.(XLSX)  Click here for additional data file
Genes (9): CBY2, LILRB4, LBP, COL3A1, NXF2, ADCY1, GLYAT, PLSCR2, LCE1E

Column: pcbi.1005633.s011.xlsx-Table_S9-Unnamed_158
Caption: STAD in TCGA (Table 1), and 20 sDNBs were identified from these 20 samples (**S9 Table**)  The genes of sDNB of every sample in stage IIIB for STAD.(XLSX)  Click here for additional data file
Genes (8): OR51Q1, ANK1, PRM2, INHBA, TNFRSF9, SIGMAR1, SFRP4, ASTN1

Column: pcbi.1005633.s011.xlsx-Table_S9-Unnamed_159
Caption: STAD in TCGA (Table 1), and 20 sDNBs were identified from these 20 samples (**S9 Table**)  The genes of sDNB of every sample in stage IIIB for STAD.(XLSX)  Click here for additional data file
Genes (10): CGAS, HMGA2, ITGA10, NOX1, ENC1, BRCA2, C3, MC2R, CBLN4, HTR1F

Column: pcbi.1005633.s011.xlsx-Table_S9-Unnamed_160
Caption: STAD in TCGA (Table 1), and 20 sDNBs were identified from these 20 samples (**S9 Table**)  The genes of sDNB of every sample in stage IIIB for STAD.(XLSX)  Click here for additional data file
Genes (10): FAM81A, LUZP2, ACTL8, COL1A1, GAGE2B, TBCC, MMP11, LIMCH1, ITIH2, GABBR1

Column: pcbi.1005633.s011.xlsx-Table_S9-Unnamed_161
Caption: STAD in TCGA (Table 1), and 20 sDNBs were identified from these 20 samples (**S9 Table**)  The genes of sDNB of every sample in stage IIIB for STAD.(XLSX)  Click here for additional data file
Genes (10): INHBA, HOXC10, MAPK15, PRSS21, PRAME, MSX2, SYT12, KRTAP4-1, IGF1, PTK7

Column: pcbi.1005633.s011.xlsx-Table_S9-Unnamed_162
Caption: STAD in TCGA (Table 1), and 20 sDNBs were identified from these 20 samples (**S9 Table**)  The genes of sDNB of every sample in stage IIIB for STAD.(XLSX)  Click here for additional data file
Genes (10): COL10A1, AMH, GABRD, ARHGAP17, MYLK4, COL1A1, IFNB1, IGFL4, TAFA5, BDNF

Column: pcbi.1005633.s011.xlsx-Table_S9-Unnamed_163
Caption: STAD in TCGA (Table 1), and 20 sDNBs were identified from these 20 samples (**S9 Table**)  The genes of sDNB of every sample in stage IIIB for STAD.(XLSX)  Click here for additional data file
Genes (10): LOXHD1, NRCAM, LBP, TRIM24, PLPPR3, TMEM44, CA4, MAGEC3, ZNF729, COL5A2

Column: pcbi.1005633.s011.xlsx-Table_S9-Unnamed_164
Caption: STAD in TCGA (Table 1), and 20 sDNBs were identified from these 20 samples (**S9 Table**)  The genes of sDNB of every sample in stage IIIB for STAD.(XLSX)  Click here for additional data file
Genes (8): ERVV-2, MOGAT1, CXCL9, FOXD4L6, FGF19, NXPH2, BAGE, COL8A1

Column: pcbi.1005633.s011.xlsx-Table_S9-Unnamed_165
Caption: STAD in TCGA (Table 1), and 20 sDNBs were identified from these 20 samples (**S9 Table**)  The genes of sDNB of every sample in stage IIIB for STAD.(XLSX)  Click here for additional data file
Genes (10): ZAR1, CFAP47, CYLC2, FIBCD1, CLEC11A, PRR27, FCGR1A, PSG11, TRIM28, COMP

Column: pcbi.1005633.s011.xlsx-Table_S9-Unnamed_166
Caption: STAD in TCGA (Table 1), and 20 sDNBs were identified from these 20 samples (**S9 Table**)  The genes of sDNB of every sample in stage IIIB for STAD.(XLSX)  Click here for additional data file
Genes (9): LYPD4, CXCL10, MPZ, ANKLE1, PRKCG, OLFML2B, PAX7, ELFN2, NAA11

Column: pcbi.1005633.s011.xlsx-Table_S9-Unnamed_167
Caption: STAD in TCGA (Table 1), and 20 sDNBs were identified from these 20 samples (**S9 Table**)  The genes of sDNB of every sample in stage IIIB for STAD.(XLSX)  Click here for additional data file
Genes (10): PSG7, DBX2, ERC1, CST1, PRR9, DOK5, MC2R, SIX3, KIF14, HAUS7

Column: pcbi.1005633.s011.xlsx-Table_S9-Unnamed_168
Caption: STAD in TCGA (Table 1), and 20 sDNBs were identified from these 20 samples (**S9 Table**)  The genes of sDNB of every sample in stage IIIB for STAD.(XLSX)  Click here for additional data file
Genes (10): EYA4, BCAT1, SLC10A2, MMP3, GRM4, FZD2, ADAM12, PTCH2, CXCL11, CTHRC1

Column: pcbi.1005633.s011.xlsx-Table_S9-Unnamed_169
Caption: STAD in TCGA (Table 1), and 20 sDNBs were identified from these 20 samples (**S9 Table**)  The genes of sDNB of every sample in stage IIIB for STAD.(XLSX)  Click here for additional data file
Genes (8): SPON2, SSX1, GAD1, NKAIN2, PIWIL1, CFAP47, ADAMTS9, TRIM71

Column: pcbi.1005633.s011.xlsx-Table_S9-Unnamed_170
Caption: STAD in TCGA (Table 1), and 20 sDNBs were identified from these 20 samples (**S9 Table**)  The genes of sDNB of every sample in stage IIIB for STAD.(XLSX)  Click here for additional data file
Genes (10): AMH, SLC45A2, BAAT, DMBX1, ARGFX, CD55, TMEM202, HOXC10, UTP14A, MAGEL2

Column: pcbi.1005633.s011.xlsx-Table_S9-Unnamed_171
Caption: STAD in TCGA (Table 1), and 20 sDNBs were identified from these 20 samples (**S9 Table**)  The genes of sDNB of every sample in stage IIIB for STAD.(XLSX)  Click here for additional data file
Genes (8): SLC15A5, PRR9, ANKRD1, VGF, LAMP3, ALPP, FOXS1, GRM7

Column: pcbi.1005633.s011.xlsx-Table_S9-Unnamed_172
Caption: STAD in TCGA (Table 1), and 20 sDNBs were identified from these 20 samples (**S9 Table**)  The genes of sDNB of every sample in stage IIIB for STAD.(XLSX)  Click here for additional data file
Genes (8): M1AP, ADAMTS16, EDA2R, CLPSL1, DCLK3, ZIC5, FABP4, MBNL3

Column: pcbi.1005633.s011.xlsx-Table_S9-Unnamed_173
Caption: STAD in TCGA (Table 1), and 20 sDNBs were identified from these 20 samples (**S9 Table**)  The genes of sDNB of every sample in stage IIIB for STAD.(XLSX)  Click here for additional data file
Genes (7): SPP1, C8B, FOXD4L6, PLPPR4, ADAMTS12, SERPINE1, LRFN1

Column: pcbi.1005633.s011.xlsx-Table_S9-Unnamed_174
Caption: STAD in TCGA (Table 1), and 20 sDNBs were identified from these 20 samples (**S9 Table**)  The genes of sDNB of every sample in stage IIIB for STAD.(XLSX)  Click here for additional data file
Genes (11): TNFRSF10B, LRRN4, BGN, PRR5L, ARSI, TBX18, KIF24, POTEF, VEGFA, LGALS12, PRDM14

Column: pcbi.1005633.s011.xlsx-Table_S9-Unnamed_175
Caption: STAD in TCGA (Table 1), and 20 sDNBs were identified from these 20 samples (**S9 Table**)  The genes of sDNB of every sample in stage IIIB for STAD.(XLSX)  Click here for additional data file
Genes (10): NFATC2IP, CPXM1, APOH, SHANK1, PRDM13, DNM1L, CST1, NPBWR1, SPO11, C4orf51

Column: pcbi.1005633.s011.xlsx-Table_S9-Unnamed_176
Caption: STAD in TCGA (Table 1), and 20 sDNBs were identified from these 20 samples (**S9 Table**)  The genes of sDNB of every sample in stage IIIB for STAD.(XLSX)  Click here for additional data file
Genes (9): MORC4, SCN4A, DPYS, COL27A1, STRIP2, AFF2, KIF26B, COL5A1, SAGE1

Column: pcbi.1005633.s011.xlsx-Table_S9-Unnamed_177
Caption: STAD in TCGA (Table 1), and 20 sDNBs were identified from these 20 samples (**S9 Table**)  The genes of sDNB of every sample in stage IIIB for STAD.(XLSX)  Click here for additional data file
Genes (9): CACNG6, PABPC1L, TREM2, PRICKLE1, DPYS, H3C8, LEMD3, ZNF318, UGT2B4

Column: pcbi.1005633.s011.xlsx-Table_S9-Unnamed_178
Caption: STAD in TCGA (Table 1), and 20 sDNBs were identified from these 20 samples (**S9 Table**)  The genes of sDNB of every sample in stage IIIB for STAD.(XLSX)  Click here for additional data file
Genes (9): CSMD1, KASH5, OR12D3, TSPAN4, FNDC1, SERPINB11, CCDC86, TIGAR, ADAMTS2

Column: pcbi.1005633.s011.xlsx-Table_S9-Unnamed_179
Caption: STAD in TCGA (Table 1), and 20 sDNBs were identified from these 20 samples (**S9 Table**)  The genes of sDNB of every sample in stage IIIB for STAD.(XLSX)  Click here for additional data file
Genes (8): THBS2, BAMBI, GPR152, PRDM9, SPARC, TRPM2, HOXC12, MATN3

Column: pcbi.1005633.s011.xlsx-Table_S9-Unnamed_180
Caption: STAD in TCGA (Table 1), and 20 sDNBs were identified from these 20 samples (**S9 Table**)  The genes of sDNB of every sample in stage IIIB for STAD.(XLSX)  Click here for additional data file
Genes (10): COL18A1, CYP19A1, C14orf180, ABCC10, GCM1, NOX1, COL11A1, COL10A1, GPC3, LIPC

Column: pcbi.1005633.s011.xlsx-Table_S9-Unnamed_181
Caption: STAD in TCGA (Table 1), and 20 sDNBs were identified from these 20 samples (**S9 Table**)  The genes of sDNB of every sample in stage IIIB for STAD.(XLSX)  Click here for additional data file
Genes (7): CLEC5A, CCNE1, CD55, COL8A1, ZNF385C, TEAD4, THY1

Column: pcbi.1005633.s011.xlsx-Table_S9-Unnamed_182
Caption: STAD in TCGA (Table 1), and 20 sDNBs were identified from these 20 samples (**S9 Table**)  The genes of sDNB of every sample in stage IIIB for STAD.(XLSX)  Click here for additional data file
Genes (7): SULF1, BICC1, AIM2, NTSR1, IGF2BP1, DMP1, EVX1

Column: pcbi.1005633.s011.xlsx-Table_S9-Unnamed_183
Caption: STAD in TCGA (Table 1), and 20 sDNBs were identified from these 20 samples (**S9 Table**)  The genes of sDNB of every sample in stage IIIB for STAD.(XLSX)  Click here for additional data file
Genes (7): RFPL4A, GXYLT2, BGN, ZIC2, SPDYC, OR1Q1, CXCL9

Column: pcbi.1005633.s011.xlsx-Table_S9-Unnamed_184
Caption: STAD in TCGA (Table 1), and 20 sDNBs were identified from these 20 samples (**S9 Table**)  The genes of sDNB of every sample in stage IIIB for STAD.(XLSX)  Click here for additional data file
Genes (8): PHACTR3, THY1, EXD1, ADAMTS2, INHBA, ZSCAN1, DMP1, PODXL

Column: pcbi.1005633.s011.xlsx-Table_S9-Unnamed_185
Caption: STAD in TCGA (Table 1), and 20 sDNBs were identified from these 20 samples (**S9 Table**)  The genes of sDNB of every sample in stage IIIB for STAD.(XLSX)  Click here for additional data file
Genes (5): NFE2, DRGX, SULF1, PIWIL3, PLTP

Column: pcbi.1005633.s011.xlsx-Table_S9-Unnamed_186
Caption: STAD in TCGA (Table 1), and 20 sDNBs were identified from these 20 samples (**S9 Table**)  The genes of sDNB of every sample in stage IIIB for STAD.(XLSX)  Click here for additional data file
Genes (8): TBX4, TRIML2, CRCP, P3H1, MAGED4B, MMP11, TGFB3, DOC2A

Column: pcbi.1005633.s011.xlsx-Table_S9-Unnamed_187
Caption: STAD in TCGA (Table 1), and 20 sDNBs were identified from these 20 samples (**S9 Table**)  The genes of sDNB of every sample in stage IIIB for STAD.(XLSX)  Click here for additional data file
Genes (5): BICC1, CDC6, PMEPA1, HEYL, DSPP

Column: pcbi.1005633.s011.xlsx-Table_S9-Unnamed_188
Caption: STAD in TCGA (Table 1), and 20 sDNBs were identified from these 20 samples (**S9 Table**)  The genes of sDNB of every sample in stage IIIB for STAD.(XLSX)  Click here for additional data file
Genes (7): MFAP2, HEYL, ASGR2, TRIM71, NFKBIB, PTGES, PARN

Column: pcbi.1005633.s011.xlsx-Table_S9-Unnamed_189
Caption: STAD in TCGA (Table 1), and 20 sDNBs were identified from these 20 samples (**S9 Table**)  The genes of sDNB of every sample in stage IIIB for STAD.(XLSX)  Click here for additional data file
Genes (7): FBXL14, TGFB3, AMH, DSCC1, COL3A1, WFIKKN1, PNMA3

Column: pcbi.1005633.s011.xlsx-Table_S9-Unnamed_190
Caption: STAD in TCGA (Table 1), and 20 sDNBs were identified from these 20 samples (**S9 Table**)  The genes of sDNB of every sample in stage IIIB for STAD.(XLSX)  Click here for additional data file
Genes (8): THBS2, XPO6, MAGEA3, DLX6, SERPINA10, TAF8, MAGEB18, COL5A1

Column: pcbi.1005633.s011.xlsx-Table_S9-Unnamed_191
Caption: STAD in TCGA (Table 1), and 20 sDNBs were identified from these 20 samples (**S9 Table**)  The genes of sDNB of every sample in stage IIIB for STAD.(XLSX)  Click here for additional data file
Genes (6): CST4, HOXD13, URI1, CCDC8, SALL4, CHSY3

Column: pcbi.1005633.s011.xlsx-Table_S9-Unnamed_192
Caption: STAD in TCGA (Table 1), and 20 sDNBs were identified from these 20 samples (**S9 Table**)  The genes of sDNB of every sample in stage IIIB for STAD.(XLSX)  Click here for additional data file
Genes (7): COL1A2, SEMA6B, PAK4, CCDC198, HAPLN3, AKAP5, CDH7

Column: pcbi.1005633.s011.xlsx-Table_S9-Unnamed_193
Caption: STAD in TCGA (Table 1), and 20 sDNBs were identified from these 20 samples (**S9 Table**)  The genes of sDNB of every sample in stage IIIB for STAD.(XLSX)  Click here for additional data file
Genes (7): VCAN, CACNA1I, HOXC13, KCTD19, RTN4RL2, PDGFRB, BYSL

Column: pcbi.1005633.s011.xlsx-Table_S9-Unnamed_194
Caption: STAD in TCGA (Table 1), and 20 sDNBs were identified from these 20 samples (**S9 Table**)  The genes of sDNB of every sample in stage IIIB for STAD.(XLSX)  Click here for additional data file
Genes (5): FAM163A, GPC2, DDX11, PCOLCE, FOXD4L6

Column: pcbi.1005633.s011.xlsx-Table_S9-Unnamed_195
Caption: STAD in TCGA (Table 1), and 20 sDNBs were identified from these 20 samples (**S9 Table**)  The genes of sDNB of every sample in stage IIIB for STAD.(XLSX)  Click here for additional data file
Genes (5): PMPCB, SAGE1, INHBA, CCL7, SULF1

Column: pcbi.1005633.s011.xlsx-Table_S9-Unnamed_196
Caption: STAD in TCGA (Table 1), and 20 sDNBs were identified from these 20 samples (**S9 Table**)  The genes of sDNB of every sample in stage IIIB for STAD.(XLSX)  Click here for additional data file
Genes (7): CCNE1, MEX3A, PDCD1LG2, CD248, IDO1, SCN8A, SALL4

Column: pcbi.1005633.s011.xlsx-Table_S9-Unnamed_197
Caption: STAD in TCGA (Table 1), and 20 sDNBs were identified from these 20 samples (**S9 Table**)  The genes of sDNB of every sample in stage IIIB for STAD.(XLSX)  Click here for additional data file
Genes (5): PRSS56, C4BPA, STRIP2, APOL4, PAX8

Column: pcbi.1005633.s011.xlsx-Table_S9-Unnamed_200
Caption: STAD in TCGA (Table 1), and 20 sDNBs were identified from these 20 samples (**S9 Table**)  The genes of sDNB of every sample in stage IIIB for STAD.(XLSX)  Click here for additional data file
Genes (5): TBCCD1, MYOM3, CFAP43, KRTAP4-1, UBD

Column: pcbi.1005633.s011.xlsx-Table_S9-Unnamed_201
Caption: STAD in TCGA (Table 1), and 20 sDNBs were identified from these 20 samples (**S9 Table**)  The genes of sDNB of every sample in stage IIIB for STAD.(XLSX)  Click here for additional data file
Genes (5): MXRA5, ADAMTS14, MYBPH, IL11, FBXW12

Column: pcbi.1005633.s011.xlsx-Table_S9-Unnamed_202
Caption: STAD in TCGA (Table 1), and 20 sDNBs were identified from these 20 samples (**S9 Table**)  The genes of sDNB of every sample in stage IIIB for STAD.(XLSX)  Click here for additional data file
Genes (5): OR7G1, CCN4, FBXO47, MAGEA3, ATP11A

Column: pcbi.1005633.s011.xlsx-Table_S9-Unnamed_204
Caption: STAD in TCGA (Table 1), and 20 sDNBs were identified from these 20 samples (**S9 Table**)  The genes of sDNB of every sample in stage IIIB for STAD.(XLSX)  Click here for additional data file
Genes (5): AUNIP, COMP, RCCD1, FOXJ1, OR6S1

Column: pcbi.1005633.s011.xlsx-Table_S9-Unnamed_205
Caption: STAD in TCGA (Table 1), and 20 sDNBs were identified from these 20 samples (**S9 Table**)  The genes of sDNB of every sample in stage IIIB for STAD.(XLSX)  Click here for additional data file
Genes (6): SH2D4B, KRTAP4-1, ANHX, KCNH5, DDX4, MMP11

Column: pcbi.1005633.s011.xlsx-Table_S9-Unnamed_206
Caption: STAD in TCGA (Table 1), and 20 sDNBs were identified from these 20 samples (**S9 Table**)  The genes of sDNB of every sample in stage IIIB for STAD.(XLSX)  Click here for additional data file
Genes (5): SERPIND1, HTR2C, DACT2, CLDN2, ADAM12

Column: pcbi.1005633.s011.xlsx-Table_S9-Unnamed_207
Caption: STAD in TCGA (Table 1), and 20 sDNBs were identified from these 20 samples (**S9 Table**)  The genes of sDNB of every sample in stage IIIB for STAD.(XLSX)  Click here for additional data file
Genes (5): PTCHD4, NTMT2, PADI4, IL11, PASD1

Column: pcbi.1005633.s011.xlsx-Table_S9-Unnamed_208
Caption: STAD in TCGA (Table 1), and 20 sDNBs were identified from these 20 samples (**S9 Table**)  The genes of sDNB of every sample in stage IIIB for STAD.(XLSX)  Click here for additional data file
Genes (6): TRIM71, PLA2G2D, ZNF280A, PANX3, IFNG, MAGEC2

Column: pcbi.1005633.s011.xlsx-Table_S9-Unnamed_210
Caption: STAD in TCGA (Table 1), and 20 sDNBs were identified from these 20 samples (**S9 Table**)  The genes of sDNB of every sample in stage IIIB for STAD.(XLSX)  Click here for additional data file
Genes (6): IGFL3, MAGEA6, OR11A1, SERPINA7, ALX4, IGLON5

Column: pcbi.1005633.s011.xlsx-Table_S9-Unnamed_212
Caption: STAD in TCGA (Table 1), and 20 sDNBs were identified from these 20 samples (**S9 Table**)  The genes of sDNB of every sample in stage IIIB for STAD.(XLSX)  Click here for additional data file
Genes (6): COL11A1, OR4K2, ZNF736, TMPRSS5, KAT2A, GREB1

Column: pcbi.1005633.s011.xlsx-Table_S9-Unnamed_216
Caption: STAD in TCGA (Table 1), and 20 sDNBs were identified from these 20 samples (**S9 Table**)  The genes of sDNB of every sample in stage IIIB for STAD.(XLSX)  Click here for additional data file
Genes (6): SCN10A, NLRP13, TEAD4, ANGPT2, CSAG1, TRIM24

Column: pcbi.1005633.s011.xlsx-Table_S9-Unnamed_217
Caption: STAD in TCGA (Table 1), and 20 sDNBs were identified from these 20 samples (**S9 Table**)  The genes of sDNB of every sample in stage IIIB for STAD.(XLSX)  Click here for additional data file
Genes (5): ADAMTS2, C3, KRTAP5-4, KIAA1210, APCDD1L

Column: pcbi.1005633.s011.xlsx-Table_S9-Unnamed_220
Caption: STAD in TCGA (Table 1), and 20 sDNBs were identified from these 20 samples (**S9 Table**)  The genes of sDNB of every sample in stage IIIB for STAD.(XLSX)  Click here for additional data file
Genes (5): CTHRC1, COL1A1, MYO18B, MANEAL, RINT1

Column: pcbi.1005633.s011.xlsx-Table_S9-Unnamed_221
Caption: STAD in TCGA (Table 1), and 20 sDNBs were identified from these 20 samples (**S9 Table**)  The genes of sDNB of every sample in stage IIIB for STAD.(XLSX)  Click here for additional data file
Genes (5): CTAG2, ADAMTS20, MAGEA11, C3, TFEC

Column: pcbi.1005633.s014.xlsx-Table_S12-Table_S12_the_overlapped_genes_among_the_sDNB_with_p_value_of_sPCC_0_05_and_score_of_sDNB_1_6
Caption: 3 and S2 Fig. There were 10 sDNBs (S11 Table) and 54 overlapped genes (**S12 Table**)  The overlapped genes among the sDNB with p value of sPCC 0.05 and score of sDNB 1.6.(XLSX)  Click here for additional data file
Genes (54): SCARB2, IFIT1, DNAJA2, LMNB1, RSAD2, IFIT5, STX11, SNX2, FAS, LAP3, IL1RN, UBE2L6, STAT1, CAPZA2, IFI16, STAG2, BLVRA, TNFSF10, IFI35, MX1, HERC5, CLIC1, CHD1, DRAP1, NMI, SLK, BST2, CNIH4, PLSCR1, AP1S2, C1GALT1C1, TDRD7, ARPC1A, IFIT3, CCR1, BRCA2, RTCB, IRF7, OAS1, ISG15, CNP, NRIP1, CCL8, ATF3, TRIM22, CCL2, CXCL10, MX2, ANXA3, CHMP5, IFIT2, RIGI, TIMM10, MTHFD2

Column: pcbi.1005633.s012.xlsx-Table_S10-Unnamed_3
Caption: There are 82 stage III samples (Table 1), from which 82 sDNBs were identified (**S10 Table**)  The genes of sDNB of every sample in stage III for THCA.(XLSX)  Click here for additional data file
Genes (45): TP63, GATA5, AMHR2, DRAXIN, PCYT1B, ALOX15B, LMOD3, SFTPA1, KRT75, OR4D10, THRSP, CALB2, MYO1G, PNPLA5, TNNC2, TM4SF4, ACP7, SPINK1, POSTN, UNC5CL, GRM4, ABCC11, MKX, CAPN9, PLAC1, POPDC3, TRPC5, MXRA8, MS4A15, CXCL5, GRIK3, SYTL5, MBD3L5, NANOS3, APOA1, ACO1, STMN2, TNNT2, FRMD3, NPW, CLDN16, KLK7, GOLT1A, RGS4, NLRP10

Column: pcbi.1005633.s012.xlsx-Table_S10-Unnamed_4
Caption: There are 82 stage III samples (Table 1), from which 82 sDNBs were identified (**S10 Table**)  The genes of sDNB of every sample in stage III for THCA.(XLSX)  Click here for additional data file
Genes (72): SFTPA1, GJB5, ADGRF4, CST6, PDZK1IP1, GRIK3, ECM1, CNTNAP2, COL13A1, GABRD, DSG3, ST6GALNAC5, RIMS2, TRIM54, MGAT3, DPY19L1, PLA2G12B, HAPLN1, PCDHA7, TMEM79, SLURP1, H2AC25, NMU, PBX3, ADGRB1, HCN4, RNASE11, PCDHA6, SLC7A4, COL5A1, NGEF, SUSD4, CST2, CRYAA, KCP, C1QL1, CITED1, KLHL1, GRHL3, NPC2, MUC21, CHI3L1, PI3, IGSF1, FIMP1, CST1, FUT9, RXRG, PLPP4, ACBD7, CCDC33, OR5A1, PTCHD4, MS4A15, MUC4, FN1, GALNTL6, MAGEC3, MPZL2, GOLT1A, FAT2, TMEM215, CDKN2B, SYT3, SEMA3E, IBSP, CAMK2N1, MYBPH, CCR3, TMEM190, ELFN2, GCKR

Column: pcbi.1005633.s012.xlsx-Table_S10-Unnamed_5
Caption: There are 82 stage III samples (Table 1), from which 82 sDNBs were identified (**S10 Table**)  The genes of sDNB of every sample in stage III for THCA.(XLSX)  Click here for additional data file
Genes (72): FAM171A2, SACK1A, DTX4, C1orf115, GALE, ATP2B3, OR4D10, ABCC11, TESC, NTSR2, NYAP2, NRP2, ABTB2, PKP1, NLRP10, RIPPLY3, NMU, HRH1, NTM, TRHR, FAM178B, LKAAEAR1, BRSK1, SNORC, PENK, LRRN4, C8A, ADGRB1, PALM, BIRC7, KLHDC8A, NOD1, FUT9, PLCD3, CBLN1, CHI3L1, PCDHAC2, SLURP1, SEZ6L2, KIAA1549L, GPR37, GRHL3, GLDN, DHDH, SYTL5, CYP26A1, CHAT, TAFA2, CA10, CPAMD8, NEFL, OR4D6, CACNG4, KLK10, RETN, CST6, AMTN, SERPINA7, ENTPD2, SHC1, PPDPFL, GOLT1A, PLCD4, CSF2, CRYBG2, PPP1R3G, ULBP1, PADI2, RNF183, CD207, LRATD1, SPATS1

Column: pcbi.1005633.s012.xlsx-Table_S10-Unnamed_6
Caption: There are 82 stage III samples (Table 1), from which 82 sDNBs were identified (**S10 Table**)  The genes of sDNB of every sample in stage III for THCA.(XLSX)  Click here for additional data file
Genes (69): MET, KCNQ3, PITX1, DNASE1L2, EPS8, SYT1, STAC, GALE, TRIM54, CXCL17, ADARB2, PITX3, DHDH, IL1RAPL2, RFLNA, MYBPH, MCEMP1, CAPN8, IBSP, TPD52L1, DCSTAMP, PLCD3, KCNG3, HLA-G, CA7, ATP8B3, KLK10, ESM1, CAMK2N1, KLHDC8A, CELF5, CFAP92, GLDN, CITED1, C1QL1, CRLF1, HPCAL4, PSG5, SCG5, CDKN2B, BARX1, XKRX, CHI3L1, MAG, OR5A1, PLA2G2E, VGLL1, SPRR2D, MS4A15, WIF1, TBXT, ARHGAP36, SRCIN1, C6orf15, GRM4, TENM1, DMBX1, HPSE2, PLA2G12B, COL2A1, CXCL5, FAM20A, LY6G6C, APC2, PNLDC1, CNIH3, RNASE11, LRATD1, WFDC12

Column: pcbi.1005633.s012.xlsx-Table_S10-Unnamed_7
Caption: There are 82 stage III samples (Table 1), from which 82 sDNBs were identified (**S10 Table**)  The genes of sDNB of every sample in stage III for THCA.(XLSX)  Click here for additional data file
Genes (68): PRELID3A, CRLF2, OR4D10, SIX4, CXCL17, CDH4, ADGRF4, NYAP2, IL1RAP, NDRG3, GALNT7, TRIM36, MISP, MEPE, CLDN2, CACNA1G, ACTL8, GLS2, TYRO3, SST, GNAT3, SFTPB, GRM4, TENM1, KCNT1, POSTN, RXRG, TMEM215, SPAG11B, CHI3L1, ASB11, QSOX1, TMEM79, LRP4, CEACAM8, CCN6, PRR32, CITED1, CSAG2, DMP1, SVOPL, KIAA0319, SPRR2E, GABBR2, AZU1, TMEM100, KLHDC8A, RAB27B, OR5A1, HAPLN1, NLRP10, MUC21, STK32A, COL13A1, GALNT13, CSF2, TESC, CXCL6, MMP13, SPINK6, NGEF, DSG3, GRHL3, AGR2, TGFA, KLK11, PLA2G12B, KLHL13

Column: pcbi.1005633.s012.xlsx-Table_S10-Unnamed_8
Caption: There are 82 stage III samples (Table 1), from which 82 sDNBs were identified (**S10 Table**)  The genes of sDNB of every sample in stage III for THCA.(XLSX)  Click here for additional data file
Genes (70): HAPLN1, LHX1, MISP, PLA2G12B, DMP1, NECTIN4, S100A5, ALK, FGB, ZCCHC12, NMU, COMP, DHDH, PRSS1, GABRB2, DLL3, MPZL2, S100A2, SMTNL1, LGALS7B, CAPN9, GALNTL6, KANK4, SLC28A3, SPRR3, IGF2BP3, ATP10B, ASPNAT, CITED1, SAA4, GLDN, ADGRF4, SHH, COL13A1, PPEF1, LCN6, DTX4, CST6, VSTM2L, GOLT1A, PRR32, SLC38A3, CSMD1, SOHLH1, NPBWR2, ANXA8L1, SYT1, KRT14, CXCL17, ZPLD1, SUPT20HL2, CELF4, FSTL4, PTGR1, ALDH3B1, HCN4, OR4A47, CST1, SFTPA2, ZNF560, TMPRSS4, NAPSA, GRIA3, IL37, SPRR2D, IFNE, GRM4, NPFFR2, PSG4, PCSK2

Column: pcbi.1005633.s012.xlsx-Table_S10-Unnamed_9
Caption: There are 82 stage III samples (Table 1), from which 82 sDNBs were identified (**S10 Table**)  The genes of sDNB of every sample in stage III for THCA.(XLSX)  Click here for additional data file
Genes (68): LAMB3, CSMD1, GJB4, PNLDC1, SRCIN1, CXCL17, GGT6, LIPC, PLCD3, APCDD1L, PLA2G2E, KLHL13, FUT3, TMEM132D, GABRA6, MESP2, MMP13, LAD1, RETN, ECM1, PSG5, PRMT8, PLPPR1, CREB3L1, GOLT1A, C2CD4A, PNP, DEPDC1B, OR1F1, QRFPR, LCE1C, FRMPD4, IFNE, SLCO1B1, LOX, ADGRF4, LCN2, DUSP9, C1QL1, CAMK2N2, PNPLA5, TINCR, CES3, JPH3, FCRLB, CDH22, MYLK2, EVA1A, GABRG3, HAPLN1, WNT16, XDH, IGSF1, OPCML, KLK5, KLK10, FAM178B, SFTPA2, SPRR1B, COL13A1, SPAG6, MSLN, ETV4, CNDP1, ALDH3B2, SAA4, MUC21, TAFA2

Column: pcbi.1005633.s012.xlsx-Table_S10-Unnamed_10
Caption: There are 82 stage III samples (Table 1), from which 82 sDNBs were identified (**S10 Table**)  The genes of sDNB of every sample in stage III for THCA.(XLSX)  Click here for additional data file
Genes (70): AGR2, CTXN1, HOXD3, XKRX, CD164L2, IBSP, ABCC11, APLN, MMP8, RET, CRNN, GABRA6, GLB1L3, MXRA8, CBLN1, RDH5, GCLC, SLC18A2, HSPB9, CC2D2B, KLK8, PRR32, FXYD3, KLK10, SFTPB, ARHGAP36, C2CD4A, CYP2W1, ZCCHC12, DHRS3, KCP, KIAA0319, PLA2G2E, ZSCAN4, NTM, MYH1, HPCAL4, SEZ6L2, PTPRU, NOD1, TLN2, CCNA1, FCRLB, GOLT1A, INMT, TMEM79, TTC7B, CLDN2, OR1I1, CXCL17, ITGA3, SRCIN1, AHSG, GALE, GCKR, OPCML, IGSF1, CCDC198, MTNR1A, SAA4, KLHDC8A, LY6G6C, THRSP, LAD1, ADRB3, AZU1, CCL24, PRMT8, CFAP74, PLCD3

Column: pcbi.1005633.s012.xlsx-Table_S10-Unnamed_11
Caption: There are 82 stage III samples (Table 1), from which 82 sDNBs were identified (**S10 Table**)  The genes of sDNB of every sample in stage III for THCA.(XLSX)  Click here for additional data file
Genes (72): HAPLN1, RETN, CFTR, LHX2, LZTS1, PLA2G12B, CLPSL1, FUT9, KLK10, GDF5, GRM4, KLK15, BRINP2, CXorf49B, SYCE1L, MIA2, IGFBP1, ACOT12, MSMB, MANEAL, MCEMP1, CRLF2, TMEM100, RNF183, ADTRP, KRT6A, ADGRF4, GJB3, C2CD4A, MACROD2, BEAN1, CORIN, SFTPA2, GABRB2, MISP, ITGA3, TAGLN3, KIAA0408, OR1F1, OPCML, DLEC1, TPD52L1, TNFRSF21, CTHRC1, STAC2, MT3, CGB5, NCMAP, AKR1B15, PLEKHN1, RTL4, CA2, XKR5, GABRD, OR5A1, RTBDN, PRSS1, CELF4, SLC35F3, PSG1, SLC27A6, GABRA6, BIRC7, SLC35F2, NLRP10, GRIK3, GABRG3, CEMIP, KCNIP1, SMTNL2, NELL2, PLCD3

Column: pcbi.1005633.s012.xlsx-Table_S10-Unnamed_12
Caption: There are 82 stage III samples (Table 1), from which 82 sDNBs were identified (**S10 Table**)  The genes of sDNB of every sample in stage III for THCA.(XLSX)  Click here for additional data file
Genes (73): PDZRN4, GRIN3B, KLK11, ELFN2, SPTBN2, SLC14A2, CAMK2N1, C8B, PRR32, CD164L2, CDH13, SCUBE1, TENM1, DOK7, ARHGAP36, C11orf86, GRM4, SERINC2, KLK3, RETN, SFTPA1, PSG3, SEZ6L2, ELAVL3, PRSS1, TGFA, LPL, PLEKHN1, CRLF2, CHI3L1, SAA2, TENM2, ALDH3B2, SERPINB5, POSTN, COL5A2, DHDH, A2ML1, DTX4, PRB3, PRSS3, NALF1, ZCCHC12, SEC14L2, CDH4, GBX2, PLPPR1, RDH5, ZNF560, CCL11, GABRA6, AGR2, ASB15, PPEF1, GCKR, CSF2, CST5, COL11A1, MMP10, ECM1, COL13A1, CST2, PSG6, STAC, MUC21, GALNT13, GPR156, CCN6, QPCT, CSMD1, TMEM40, CBY2, FUT9

Column: pcbi.1005633.s012.xlsx-Table_S10-Unnamed_13
Caption: There are 82 stage III samples (Table 1), from which 82 sDNBs were identified (**S10 Table**)  The genes of sDNB of every sample in stage III for THCA.(XLSX)  Click here for additional data file
Genes (71): STRA6, RETN, KIAA0408, TAFA2, PLA2G10, CSF2, MSMB, HCN4, KISS1R, KLK10, TGM4, TMT1B, PLCD3, KLK5, SLC6A1, AGR2, SYNDIG1L, DMP1, SHROOM4, SCEL, C1QL4, NMU, GRM4, ADCY8, SPRR2D, PLPP4, CES3, NRP2, GGCT, RAET1G, FIMP1, FRMD3, KISS1, CXCL17, C1QL2, GFAP, DTX4, PCDHA6, NHLH2, GADL1, CC2D2B, CA12, PADI1, MMP11, ZCCHC12, RNF183, ABCC11, GABRA1, ADAMTS9, NKAIN1, NAPSA, ALK, GABBR2, GSDMA, SPOCD1, ASTN1, NGEF, CSMD1, PRDM7, KLK11, BAIAP3, C11orf86, IGSF1, MGAT3, RTL4, ADGRF4, MYBPH, SPON1, CD1A, ACOT12, CAMK2N1

Column: pcbi.1005633.s012.xlsx-Table_S10-Unnamed_14
Caption: There are 82 stage III samples (Table 1), from which 82 sDNBs were identified (**S10 Table**)  The genes of sDNB of every sample in stage III for THCA.(XLSX)  Click here for additional data file
Genes (71): PLA2G2E, SYT1, PC, TCN1, AGR2, WT1, TMPRSS4, PDE5A, RYR3, HPSE2, DMRT1, RXRG, PBX3, PLEKHN1, FAT2, SPINT1, GABRA6, SPANXB1, CST2, PECR, KIAA0408, REN, CBLN1, RTL4, GGCT, RBFOX1, PLCD3, KLK11, NHLH2, OPCML, GFAP, XPR1, ACSM6, NUDT11, COL17A1, TCHHL1, SLC6A17, SPOCD1, ADORA1, SCEL, HAPLN1, ENTPD1, TLX1, CDH6, OR7A5, COL10A1, NR2E1, ALK, KRTAP10-10, CHI3L1, MXRA8, PPP2R2C, DMP1, CRLF2, TINCR, SFTA2, DAW1, SERPINA7, CXCL17, APOA2, PRR32, MGAT3, CAPN8, PSG6, TENM1, SERPINB4, KCP, RNASE11, PITX3, HCN2, XDH
